Paper: PMC2692849
Gene lists read by software from the paper's tables and supplementary files (Rummagene). Names were converted to human gene symbols, whatever the organism studied; row order is not kept.

Column: 1471-2350-10-43.nxml--Unnamed_6
Caption: In the Caucasian replication sample, all but one of the SNPs identified by GWAS (rs7**5**)  Results (as P values) from the validation study genotyping and association analyses for the African American sample.*NearestobjectRAI14FLJ35954CCNG1SEMA3CCD36LOC729298KLHL1ATRNKCNB1LOC91464
Genes (7): CD36, CCNG1, SEMA3C, KCNB1, RAI14, ATRN, KLHL1
